Paper: PMC6267225
Source: Rummagene, which extracts columns of genes from supplementary tables. Genes are given as human symbols even where the study used another organism, and not in the table's order.

Column: cancers-10-00410.nxml--Upregulated
Genes (9): AJUBA, ANKLE1, ARHGEF2, FN1, HEXIM1, SERPING1, THBS1, TLDC2, TNC

Column: cancers-10-00410.nxml--Unnamed_2
Genes (11): CLEC7A, CNNM4, IFITM1, ITPKB, LAMC2, LARP6, RPL13, SIX2, SMAD7, SOCS7, TAGLN

Column: cancers-10-00410.nxml--Unnamed_4
Genes (8): AKAP12, ERBB4, FOXO1, NEDD9, RIMKLB, S100A3, SRSF5, ZC3H12A

Column: cancers-10-00410.nxml--Unnamed_6
Genes (9): MNMIP1, NEDD4L, OGA, PHLDB2, PLA2G4F, PLA2G6, PSG8, TNNI2, ZNF587B

Column: cancers-10-00410.nxml--Unnamed_8
Genes (6): ADGRF4, ANO9, CAPN8, LENG8, MXRA5, NFKBIZ
